Paper: PMC8812572
Gene lists read by software from the paper's tables and supplementary files (Rummagene). Names were converted to human gene symbols, whatever the organism studied; row order is not kept.

Column: pnas.2114405119.sd03.txt--name
Genes (258): SFN CLU SPTBN1 PAFAH1B3 ACAT1 PKM SNCA PYGM KRT6B CKB CSN1S1 NEFH ATP6V1B2 ACADM ARSF ALDOA HSPA12A ATP6V1A MCCC1 L1CAM TKT COX6C AP2M1 GNB1 PLEC ATP6V1E1 GPM6B FIS1 EEF1A1 RAB5C TCP11 CAPZA1 SYN2 CADM3 PCSK1 MT-CO2 SERPINB3 NEFM ADD2 CFAP47 PSMD3 LMTK1 CFL1 ATP1A3 CSN3 HAPLN2 ALDH1L1 MBP SLC1A3 ENO2 GAP43 CRYZ AKR1B1 SYT1 CCT8 GPM6A GRK2 CYRIB YWHAG UCHL1 GOT2 ALAD SELENBP1 ALDH5A1 PDCD6IP TMOD2 FLOT2 CS SLC1A4 VDAC3 HSPA4L SYNGR3 HK1 QDPR SLC3A2 DSP MAT2A GPI PPP3CA GAPDH PCMT1 NDUFV1 LDHA SCRN1 SLC25A12 HBA2 TPPP3 GOT1 MOG PAFAH1B2 ATP6V0D1 PDXP STX1A SLC25A11 TUBB2A NDUFV2 SNCB ADD3 ACOT7 TUBB4A BCAN NDRG4 ACO2 IGSF8 DCTN1 PEX1 ATP2B1 TRPS1 PRKACA PDHB ATP1B1 KRT80 LMNA STX1B PRRT2 AP2A1 PCSK1N UQCRQ ALDH7A1 PCCA TPPP VAT1L ATP1A1 EHD3 TPI1 DEFA1 PARK7 DLD PSMD1 SIRPA CUTA UQCRFS1 CELA3B C3 HADH ATP6V0A1 NDUFA9 COX5B CNP MGST3 PLP1 SYN1 GLUD1 CEND1 RAC1 S100A8 TF MAP6 SLC25A4 HPRT1 DPYSL5 GFAP ATP5PO SCG2 KRT7 CKMT1B PFN2 ANK2 INA TALDO1 MDH1 NAPG DDAH1 SOD2 ABAT CNDP2 NIPSNAP1 COX5A PRDX3 CADM2 MAPT SNX4 CRYAB ARPC3 ACACA ALDH1A1 SH3GL2 PHF24 IDH3B DPYSL2 PTPRN APOL2 MDH2 MAPK1 SERPINB4 NEFL PEBP1 EPB41L1 GDI1 SSBP1 BASP1 AHCY MAP1B S100B ATP6V1D CNTN1 DPYSL3 VDAC2 MAG SYNGR1 SV2A SPRR1B ARF3 PCCB ALDOC SYP CAMK2A PTPRZ1 ETFB ETFA UQCRC2 HBB MAP1A HSPA2 GSN NDUFS8 TPM1 ACTN2 CASKIN1 MAOB ATP6V1H PRPSAP1 SIRT2 FTH1 CYCS BECN1 NRGN ANXA6 NAPB ATP5PD ATP5F1A PIP4K2A SNAP25 CHGB KRAS ATP5PB PRDX5 CNTNAP1 ATP5MF-PTCD1 GNAO1 NDUFS1 MYH14 NCAN FABP3 UQCRC1 ATP1A2 GDA LDHB FTL SEPTIN3 ESYT1 FBXO2 GNAI1 PDHA1 VCAN USP14 NNT HLCS

Column: pnas.2114405119.sd02.txt--name
Genes (533): RPS10-NUDT3 MYADM PLEKHA7 PCMT1 TPM3 CAMK2A SYNJ1 FH ALDH7A1 PEPD CCT5 NCOR1 SYN2 AKR1A1 SLC25A4 EEF1A1 SFN KRT6B RAB10 HSPD1 POF1B PGM2L1 NDUFS3 HADHA SLC6A17 HSPA8 IDH3A UQCRQ PSMD2 DPP6 HSD17B10 HPRT1 PHB1 SFXN3 SH3BGRL3 PRKCA ATP5PO OGDH AHCY CKB S100B YWHAG TKT ACTN2 NPEPPS CA2 NIPSNAP2 NAPG SLC3A2 KPNB1 MAPT NEFM TXNRD1 FLG CFAP47 SSBP1 DLD ICAM5 PAFAH1B3 MYL6 ATP2B2 SV2A CTBP1 DPYSL2 BIN1 MAT2A ATP1A2 PEX1 NEGR1 CTSB PCBP1 MBP PNP PPP3CB MYO5A VAT1L SYNGR3 SELENBP1 ISLR2 CRYM DNM1L TMEM109 GNAI2 DLAT FBXO2 ATP2B1 BLMH PSMB6 YWHAZ TOLLIP UBA1 EPN1 CAPZA2 GSTP1 HINT1 ACO2 HPCAL1 DCTN4 NCDN HSPA2 PSMA8 GPM6B TMF1 EEF1G HSPA1B C3 SV2B CRYZ RPL18 H3C12 HK1 PFN1 RUFY3 CRYAB PAFAH1B2 SH3GL2 TCP11 ACTB NCAM1 SCG2 PRKACA SLC1A3 WDR7 APOE SNCA RPL7 PRDX2 PDCD5 PGAM1 VPS35 AP2A1 NEFL ACLY ABAT CASP14 HSPA1L CAMK2B CRMP1 GPM6A PFKP H1-2 MAG HNRNPD CYFIP2 UQCRC2 CLTC LRPPRC RAB8B CAND1 GANAB PIP4K2A UBE2V2 BASP1 VIM CNP STXBP1 FTH1 ATP6V0A1 AP2A2 GAPDH RAB14 ATP5F1B CACNA1F ALDH1A1 IMPA1 SPTAN1 RAP2A SNAP25 BSN ATP5PD ATP1A3 PEA15 YWHAE BCAN ANXA6 SH3GLB2 CADM3 ESYT1 SIRT2 VCAN PARK7 AP2M1 PDE2A NSF NAPA ACTN1 MAT2B RAB5C PCYT2 TNR PCSK1N ETFB KRT2 MAP2 RPS23 S100A8 MGST3 NDUFS1 DNM1 ECH1 QDPR COX5A RALA MAP1B PGM1 SEPTIN3 ANXA7 FLOT2 ANXA11 MAPK1 PRNP HSPH1 CSN1S1 GNAQ NDUFV1 CASD1 DCLK1 PRDX1 ACTR1A MDH1 CUTA CCT8 DNAJC6 GGCT FARSB AHNAK FTL PRPSAP1 GNA13 STXBP5 SERPINB3 RAPGEF2 AP2B1 LMNA CD44 DDAH1 CYB5R3 ATP1A1 NDUFA9 CLU CNTNAP1 ALDOA ALDH5A1 VAMP2 CNDP2 ALDH2 H2AC25 CORO1C GAP43 KRT78 KRAS YWHAB HSPA12A TUBB4A MCCC2 SLC25A11 LDHA NIPSNAP1 ATP2A2 L1CAM CAPN1 CTTN TUBB2A ALDH4A1 TLN2 DSP ATP1B1 LGALS7 C4A EHD3 DYNC1H1 VDAC3 USP14 PGLS PFN2 HSP90AA1 ATP6V1E1 GLUL PPIA SEPTIN9 SNCB ARPC4 MAOB EPB41L1 TPPP3 PHGDH GARS1 NAXE IDH2 ACOT7 SYT1 CADM2 LMTK1 ATP5F1C AKR1B1 CSRP1 MAP6 SOD2 NBEAL2 PHLPP1 GLOD4 CFL1 PRRT2 SEPTIN7 FAHD1 GDA VDAC2 KCTD12 HBA2 DCTN1 PLEC PRKCG NDRG1 MYH14 ANXA1 TPI1 CCT4 SYPL1 USP5 CAP2 PHF24 PLP1 CNTN1 NEFH UCHL1 BECN1 TUBB4B ENO2 RAB5B CTSD PRKACB XPNPEP1 BKGD PCSK1 CTNNB1 RAB1B NHERF1 ALDOC HBB AKR7A2 CALM3 GSTO1 IGSF8 CAPZB ALDH6A1 S100A9 JUP THY1 ARPC3 PRDX5 RAP1B KCTD16 TUBB3 RAB2A PDHB SYN1 SEPTIN2 GFAP AAK1 PSMB3 SLC1A4 HADH TUBA8 FABP3 NDRG4 KRT23 ANXA2 NAPB CHGB PPP2CA PRKAR2B GLS PSMA4 GPI CBR1 KLK10 ST13 STX1B DPYSL3 CCT3 COX5B SLC12A5 ADD1 TPM1 DOP1B ENPP6 SYNGR1 HSPB1 GNB2 CANX GSN PSMD3 SPTBN1 ATP6V1H CEND1 CORO1A PGK1 HSPA5 SCRN1 HSPA4L ATP6V1B2 TPPP RAB7A TUFM YWHAQ NCAN PADI2 PEBP1 TNC PYGM HSP90AB1 STMN1 FSCN1 HIBCH MAP1A ENO1 HSPA9 CS ATP5MF-PTCD1 DSTN HADHB SERPINB6 SLC25A6 PTPRN ACTA1 DEFA1 RAC1 RAB3A TIMM8A CYRIB ALAD ECHS1 HSPA4 TYMP ANK2 PRDX3 TALDO1 PTPN11 NDUFS8 PYGB MDH2 ATP6V1A PTPRZ1 TF DPYSL5 GPD2 VAT1 GLUD1 MOG HAPLN2 GNAI1 LDHB ALDH9A1 PPP3CA GNB1 FLOT1 CALB2 AP3D1 GET3 NRGN NDUFAB1 ATP5F1A PGD INA WBP2 DCTN2 CKMT1B KMT2A ATP6V0D1 ARG1 ATP6V1D NNT ALDH1L1 DPYSL4 MAP2K1 SYP CYCS PDXP MT-CO2 GOT1 GOT2 KRT1 SLC2A14 ANXA5 GDI1 TUBA4A ADD2 PHB2 ATP8A1 PKM PGRMC1 FIS1 BDH2 NCEH1 TAGLN3 ADD3 SIRPA GNG2 STX1A KRT9 GRK2 NCAM2 PDE1B CPE DECR1 DPP10 RTN1 CHAT GDI2 VCP APOL2 NCALD HDHD2 ATP5PB ACTN4 RAP2B PDCD6IP NDUFV2 MIF ETHE1 TMOD2 UQCRC1 GNAO1 DLST SNCG ALB SNX4 SLC25A12 LASP1 PDIA6 ARF3 KRT6A SLC25A3

Column: pnas.2114405119.sd01.xlsx-BAR_MS-Gene_ID
Genes (743): NDUFA9 GNG2 ALB NDUFAB1 TUBB6 SLC25A11 NDRG1 MCCC1 SLC2A14 PRKCG RUFY3 TMF1 SLURP2 AKAP13 ACO2 TRAP1 MYL6 GLS ATP6V1A ATP5PO ACTBL2 IGSF8 PFKP NCAM1 HSPH1 GDA CALML3 FABP3 MDH1 MTPN PGRMC1 HINT2 EPPK1 LORICRIN DPYSL5 PGD TPPP CYRIB SFXN3 VPS35 TNC KRT80 TPP1 CLU MDH2 SLC3A2 PRDX1 FLOT1 INA COX7A2 PKM LDHB PCCA ALDOA PRKCA DLAT KBTBD11 WDR7 CLTC YWHAH HNRNPA1 BAG6 ARPC4 STX1A DMBT1 ANXA7 DTD1 PKP1 ABAT TMOD2 OSBPL8 ALDH2 PSMB3 CCT3 KRT13 NDUFV2 SLC25A5 MAT2A CCT5 RNH1 CAND1 GDI2 PTPRZ1 STXBP5 HSPB1 CROCC GLOD4 DSC3 SPTAN1 SPRR2D PRNP CNP BASP1 DLD CNTN1 MAPK3 TAGLN3 AKR1A1 AAK1 SV2A ANK2 NEFH PIP ATP1A1 APOE QDPR DNM3 ACADVL RPS23 UBA1 GRK2 KRT6A HPRT1 DCTN4 GANAB CRYAB ATP2B1 NAPA KRT33B LYZ YWHAE HINT1 YWHAG PPP2CA PLEKHA7 STXBP1 CS DCLK1 ATP1B1 DCD HSPD1 ACADS GNAI1 MARCHF3 CUTA KRT17 STX1B ATP6V1D DNAJC6 MYH13 SNCA HSPA5 YWHAB PSMA8 RGS7 ACAT1 ALDOC GPM6B RPL22 SLC25A3 KRT32 SYNCRIP NAPB DECR1 CSN1S1 SPTBN1 CCT4 RAB1B UQCRC2 UQCRFS1 ATP5F1B KRT2 RPL29 WBP2 PCSK5 KRT84 ARG1 ECM1 PSMB6 ACOT7 KNG1 EPB41L1 PRR4 TAGLN2 CDSN ANXA11 KIF5B SERPINB6 ANXA2 MYO5A RAP1B PCCB NEGR1 OLA1 NDUFS8 SYNGR3 ACADM ACTR1A KPLCE DSTN SERPINB3 ATP5F1A HSPA2 ATP6V1H MYH14 SELENBP1 CAPZA1 CASP14 CAPN1 YWHAZ HSPA4 ANXA1 VAMP2 VSNL1 RPSA CADM3 BSN BKGD RAB7A CORO1A TUBB2A SPRR1B FTL H2AC25 CSN3 L1TD1 GARS1 AFG3L2 MAP6 RTN4 TLN2 PRKACB ALDH9A1 SUCLG2 KCNA2 RAB5B PCSK1 CHAT H2AC14 IGLL5 NIPSNAP2 CACNA1F A2M SIRT2 SH3GL2 RPL12 DPP10 SLC25A12 TUBB3 NDUFS7 STMN1 PRDX5 FGA ATP5PB ACACA TGM3 HADH SEPTIN8 SCRN1 FARSB CAT NHERF1 HDHD2 PEBP1 CAPZA2 SSBP1 GSTP1 RAB14 KRT20 PALM SNX4 SYPL1 IVL PGAM1 CTSD FH NRGN SYN1 S100A7 HBB DNM1L FAHD1 PSMD1 DCTN1 KRT3 C3 APOL2 VAT1 SLC25A6 HNRNPH1 RAP2B VCP GNAO1 ENPP6 SYP ANXA6 SIRPA KRT4 TF H3C12 MYL12A GPI PDCD5 PCBP1 KPRP PC GNA13 FBXO2 KRT14 EEF1G PDHA1 SYNJ1 RPLP0 PNP TIMM44 CBR1 PRKAR2B PHB2 PDIA6 TRPS1 HIBADH ATP6V0D1 COX5B ALDH6A1 UBE2V2 ANXA5 FLG AK4 CHL1 FASN FIS1 LASP1 PEA15 ETHE1 PSMD2 TXNRD2 CALML5 KLK10 PTPRN PDIA3 ALDH1A1 NCOR1 MACROH2A1 AP2A2 SEPTIN2 RPS10-NUDT3 CKMT1B EHD3 TUFM ICAM5 HSPA12A SLC1A4 HSPA4L HSDL2 AP2M1 TPPP3 PIP4K2A PEX1 DEFA1 GOT2 CORO1C PPP3CB MAP2K1 ALDH7A1 CA2 PHB1 HNRNPA2B1 GNAQ PGM1 RPL18 KRT16 KRT77 NIBAN2 ACAA2 GOT1 CRYM FLOT2 PDCD6IP NBEAL2 GSTO1 SNCB FLNA JUP CRMP1 NCEH1 SLC25A4 ACTN4 LTF BIN1 COX6C PGM2L1 KRT1 PGK1 MGST3 CANX BCAN GFAP KRT79 LGALS7 SH3BGRL3 VDAC1 MOG KRT73 RAC1 S100A8 CASD1 CYFIP2 MAPK1 UQCRQ TKT CNDP2 OGDH DOP1B MAOB MAP1B VDAC3 NCAN SEPTIN3 TUBA4A GAP43 DYNC1H1 GGCT FAHD2A ATP5PD AHNAK ME3 PRKACA SLC6A17 PCYT2 DNM1 PYGB SLC1A3 CTSB LONP1 ADD1 CHDH RPL24 CKB HSPA1B AKR1B1 H1-5 HPCAL1 PMPCA LMTK1 PDE2A EPN1 HSPA9 GNB2 PPP3CA HBD ESYT1 ENO2 ATP6V1E1 EVPL PDHB VCAN DSP S100A14 RAP2A NNT GPD1 SBSN NME1-NME2 SLC12A5 SV2B THNSL1 PHLPP1 PTGR3 PPP2R1A PRDX3 SEPTIN5 HSPA1L EIF5A TXNRD1 LCN1 NIPSNAP1 RAB5C NSF S100A9 DMKN HSP90AB1 MT-CO2 EEF1A1 SEMG1 HIBCH DPYSL4 S100B CHGB PLEC KRT5 ALDH4A1 MAG NCALD RAB11A IARS2 MAPT TNR CCT8 SYNGAP1 NDUFV1 PGLS DLST ATP2A2 TCP11 NDUFS1 TPM3 CCT2 PHF24 KMT2A SEPTIN7 RALA SYT1 ATP2B2 ARHGAP21 ALDH5A1 SH3GLB2 ANXA8L1 DGLUCY NCAM2 PCMT1 GPM6A MAP2 CADM2 NDRG4 ATP1A2 KRT15 NFS1 HADHA ST13 PRDX2 YWHAQ MIF SYN2 PFN2 CAP2 CYB5R3 GNAI2 KCTD12 PEPD KLK7 HAPLN2 SNAP25 PSMD3 POF1B CAPZB MAT2B NAPG USP5 HNRNPAB ATP6V1B2 CASKIN1 KPNB1 GPD2 RPS12 ACTA1 PYGM BDH2 LETM1 LMNA PFKM BCKDHA NECAB2 UCHL1 CAMK2A HADHB SEPTIN9 SLC12A9 AP2B1 ENO1 NPEPPS SUCLA2 KRT9 ETFB KRT23 RAB2A CFL1 HSPA8 ETFA PFN1 GSN KRAS ALAD RAB8B DDAH1 NUMA1 AP2A1 PAFAH1B3 IDH3G CYCS FABP5 CERS3 DSC1 LDHA ADD2 CRYZ RAC3 DSG1 CELA3B PHYHIPL HAL RPL7 USP14 PADI2 GDI1 CNTNAP1 KIF9 CAMK2B ADRM1 NCDN KCTD16 TRIM29 RAPGEF2 ISLR2 ACTN2 H1-2 PDXP HNRNPC KRT6B ARSF UQCRC1 TPI1 HRNR HSD17B10 OXCT1 DPYSL3 XPNPEP1 ADD3 RUVBL1 ATP5F1C IDH2 MACROD1 LRPPRC PRRT2 SNCG CALM3 SFN PRPSAP1 ATP6V0A1 ARHGAP28 CFAP47 HSP90B1 AP3D1 CSRP1 KRT12 SYNGR1 CALB2 IMPA1 ACTN1 COX5A MYH9 MBP GLUD1 HNRNPD FLNB RAB3A TUBB4A TIMM8A DCTN2 GNB1 BLMH CTTN ATP5MF-PTCD1 GAPDH AKR7A2 CPE RTN1 PLP1 HSP90AA1 NDUFS3 VDAC2 ECHS1 RAB10 FLG2 PARK7 FMNL2 GLUL LCP1 VIM TALDO1 FGG IDH3B TUBB4B MSN PSMA4 ASPRV1 VAT1L KRT7 NAXE RPL14 IDH3A GNAS ATP8A1 NEFM SARS2 SCG2 PPIB CTBP1 HK1 RPS8 TUBA8 ALDH1L1 CTNNB1 MAP1A TOLLIP SOD2 PACSIN1 NEFL THY1 BECN1 DPP6 L1CAM TYMP AHCY ACSS3 FDXR IGLL1 ARPC3 TMEM109 RPL11 CD44 PPL SERPINB4 TGM1 LACRT MCCC2 PCSK1N ACLY MYADM PDE1B SUCLG1 HBA2 GET3 PTPN11 PAFAH1B2 ATP1A3 ECH1 FSCN1 DPYSL2 TH SPTBN2 PPIA TPM1 ACTB KRT10 CEND1 FTH1 GNAL CAPG HLCS PHGDH ARF3 KRT78 APOC3
